Paper: PMC12279494
Gene lists read by software from the paper's tables and supplementary files (Rummagene). Names were converted to human gene symbols, whatever the organism studied; row order is not kept.

Column: DataSheet1.docx-1-Target_gene
Genes (6): CD274, GAPDH, IL10, IL17A, IL2, IL32
